Paper: PMC12505559 (part 7 of 7)
Gene lists read by software from the paper's tables and supplementary files (Rummagene). Names were converted to human gene symbols, whatever the organism studied; row order is not kept.

Column: 13287_2025_4696_MOESM5_ESM.xls-Fig3_TFORA-DPG07_Insufficient_Downregulation
Genes (158): OVOL1, JPH3, SLC7A7, CLDN19, PRR5L, F2RL1, SLC7A10, GUCA2A, EDNRB, TNFRSF11A, WNT10B, DLK1, CA8, MSX2, KIF26B, PDE9A, LGALS3, OSR2, NLRP2, CEACAM20, AP3B2, CDH17, COL13A1, CFTR, GATA5, ASPNAT, ASPHD1, CYP26B1, LAMB3, JPH2, CRYBG2, GRAMD1B, PLAC8, RBP2, GDF10, PADI2, CEACAM6, CNR1, GDPD2, CIDEC, ATP13A4, ISX, VWA2, CACNA1B, ARHGDIG, CTSV, CDKN1C, TMEM132D, CYP4B1, TINAG, ALPI, SLC3A1, ADAMTS15, VIPR1, COL6A2, SFRP5, FAM131C, SLC7A8, AMHR2, PAQR7, RFX6, HEPH, BRINP1, SEMA3A, STAC, PTPN13, FBN2, OSBP2, MEP1A, TLDC2, AFF2, PRSS8, SEMA6D, IHH, FMO1, CACNA1G, LCT, PRR15L, NDNF, TMEM144, USH1C, CORO2A, SEMA6A, PRUNE2, PLTP, ZNF703, NMNAT2, WIF1, PGF, BTN1A1, ACAN, DSCAML1, SEMA3C, SPON1, SUSD2, B3GALT5, RIMS4, GJA1, URAD, SLC44A3, GUCY1A2, FXYD3, CPXM2, MELTF, SLC44A4, KCNJ13, LOX, COL14A1, SPIB, VILL, GABRA2, UGT8, SLC26A2, PRKG2, SLC43A2, SORCS1, AGR3, SLC36A1, METRNL, ID4, MSX1, CYP24A1, TRPV6, CLIC5, SOAT2, PDZRN3, PTN, DIO3, FGF19, CDC42EP5, FBLN5, CYS1, STK39, EGF, PAK6, APOD, EFR3B, B3GNT7, MGAT3, HHLA2, STC1, LGALS2, SLIT3, CKB, KCNK10, CELA2A, LAMC2, CUBN, KIT, MUC12, TIMP4, DPEP1, MYO1A, REEP1, KAZN, PARM1, SLC5A11, PRR15

Column: 13287_2025_4696_MOESM5_ESM.xls-Fig3_TFORA-Unnamed_92
Genes (135): DACH1, SIM1, HOXD8, NR3C2, GRHL3, ZNF423, FOXI2, ALX1, NR5A2, ELF5, DBX2, DMRTA1, MSX1, TCF21, GATA6, MEOX1, OTX1, IRX5, ISX, FOXD3, ZFHX4, EBF1, KLF5, MIXL1, TBX15, TFCP2L1, FOXA3, IRX2, LHX9, NEUROG3, PRRX2, DLX3, MAF, POU2F3, FOXP2, FOXC2, PLAGL1, RBPJL, PRB3, HOXC5, ZNF662, DLX6, LHX2, FOXF1, DLX5, EBF3, DLX4, RHOXF1, TF, DZIP1, CREB3L3, HAND1, WT1, IRX4, PITX2, ZNF208, BNC2, PRDM6, PCSK6, EBF4, ZNF560, ZSCAN23, HOXD3, RBM20, ADAMTS19, FOXL2, HEY2, ZNF454, IRX1, FOXF2, CDX1, TUB, ZIM2, GATA5, ISL1, MST1R, ATOH1, RARB, ADAMTS17, FOXL1, BNC1, ZNF474, SUZ12, SALL3, SIM2, DACH2, ZNF488, HEYL, RFX6, TBX10, NR0B1, CSDC2, HOXD10, SOX8, FOXI1, BARX2, VDR, GRHL2, TBX4, ZNF334, RGS11, HNF4G, EMX2, MEOX2, TFAP2B, HES2, HAND2, SMAD9, TBX18, DMRTB1, ASCL1, RORB, MEIS2, DMRT2, SHOX2, ZIC1, NR1H4, ZBTB7C, SOX10, CDX2, TBX5, EN1, GLI1, GRM6, NRK, ELF3, OVOL2, IRX6, OTOP3, ZFPM2, TPRX1, TFAP2E, PKNOX2, SP5, MSX2

Column: 13287_2025_4696_MOESM5_ESM.xls-Fig3_TFORA-DPG08_Favorable_Downregulation
Genes (243): DRD2, DAB1, SLC24A3, PTH1R, KANK4, PITX3, LGR6, LRP2, NELL2, TMCC3, CBLN1, PRRT2, DPP4, METRNL, EYA4, IQSEC3, EBF2, TMIGD1, SPAM1, GABRA4, FAM3D, ACE2, CKMT1B, TSPAN1, GPR101, PDIA2, CNTN4, MUC20, SYT16, BST1, ADTRP, GEM, ACE, PTPRZ1, GUCY2C, LYPD1, MALRD1, KLHL13, SLC10A2, TRPM6, GABRA3, ADGRG7, SLC6A20, GPAT3, TMEM253, MUC3A, NTRK2, CSMD1, GNS, LRRC66, CASP5, ERICH4, PRDM1, ZG16, TREH, CASQ1, ARHGAP27, HS6ST3, HSD3B2, POF1B, SPOCK3, OLFM3, FRZB, TDP2, ITLN2, HOXC6, CACNA1I, POU4F1, CA3, HRH2, ANXA4, GPA33, AVP, CTSB, CHP2, ALK, CD8B, KCNS1, NOX1, XYLT1, FABP6, TIFA, RSPH1, CDH4, MAF, REG1A, ATP8A1, MS4A18, ANKRD9, SMTNL2, FMN2, TBX4, MYRFL, IL34, ERBB4, SULT1C2, SOD3, ABCG2, TMEM236, TBC1D2, KLHL31, SLC51B, TBPL2, GJB4, MISP, MYO7B, CALML4, DMBT1, COL6A1, HCN1, KCNIP2, FGFBP1, CEACAM5, SLC6A4, ALOX12B, EPHA6, PRSS3, KCNG3, MGAT4A, PGLYRP3, DCLK1, KLHL41, PDE6A, CACNA1C, DNAH12, CALCR, RNF215, SLC22A4, PRR13, DRC1, PHGR1, TMEM92, LRRN2, DLGAP1, S100G, B4GALNT2, TUBAL3, ADRA2B, KCNT1, KRT20, GABBR2, DGAT1, ANXA13, SLC7A9, AMN, EPHA3, MUC17, ATP1A2, SPRR2A, CLDN2, APOBEC1, XPNPEP2, MYLIP, SLC5A12, FAM151A, ADCY8, MMP28, MYO3B, HLA-DPB1, PTPRR, ASIC2, SLC26A3, EDN3, PLB1, ROS1, PPP1R14D, MUC13, ANO9, WNT11, NELL1, PRPH, SCARA5, ACOT11, FMO2, RHCG, TSPAN8, WNT5A, MMP16, TEX11, NFASC, TNNC1, TMEM229A, ABI3BP, FRRS1L, SI, TMPRSS2, WNT9B, SLC2A5, MSR1, TRHDE, FABP2, GALNT14, PLXNA4, PHEX, SCD5, KCNH4, OAT, SOWAHD, ST8SIA6, ZNF365, SLN, ZC3H12D, COL11A1, NKX1-2, FOXD1, TM4SF20, GNG4, AQP8, SLC8A1, VDR, MTTP, APOBEC2, GPR35, SLC15A1, CA4, KY, CCL4L2, DEGS2, KCNK12, ENPP7, TTC22, FRMD3, USH1G, SLC35G1, DNASE1, REG3G, MS4A10, TRPC6, ADAM22, SLC44A4, SEMA3D, PEX5L, PRIMA1, LRRC19, SYTL2, P2RY2, CAMKV, EMP1, TFEC, TYRP1, LRRC10B, PTPN5, DHRS11

Column: 13287_2025_4696_MOESM5_ESM.xls-Fig3_TFORA-Unnamed_105
Genes (39): MEF2C, HNF4G, NR5A2, VDR, PLAGL2, POU6F2, KLF4, ZNF536, MST1R, ELF3, SUZ12, RORB, TGIF2LX, GATA4, KLF9, HNF4A, PPARG, CDX2, KLF5, ISX, NR1H4, TFAP2D, ATOH1, GATA5, CPXCR1, CDX1, RGS7, ZMAT4, CREB3L3, ZNF804B, MAF, PPARA, OTOP3, DACH2, NR3C2, NR1I2, TBX10, TF, SLC4A10

Column: 13287_2025_4696_MOESM5_ESM.xls-Fig3_TFORA-DPG10_Adverse_Downregulation
Genes (214): UGT2B15, AOAH, IFI27, CDA, ALDH1L1, SLC13A3, SLC17A4, CAPN3, MOGAT2, BLNK, DOCK2, GPD1, TMEM176A, XDH, ZFP92, NOTCH4, TOX, DBP, CDHR5, MAP3K5, ATP8B4, SEC14L4, BCO2, FBP1, LAMA4, LDHD, CLEC4E, FMO4, AGXT2, CD4, PTGFR, SLC28A1, CYBB, CD1D, MOGAT1, SULT1B1, STARD5, PRF1, FCAMR, CD163, PPARA, TMEM139, NAGS, ITLN1, MAFB, TMEM176B, RASGRP2, METTL27, SCML4, INSIG1, MFSD2A, DENND2D, TRAF3IP3, CD300E, ADIRF, CLEC1B, PARVG, SLC27A2, SLC10A1, ADORA3, TAGAP, NLRC4, SLC46A3, BTK, PLEK, VSIG4, FGR, HLA-DRB1, NAT2, KCNMA1, GPT, MRC1, CDHR2, IL10RA, GSTM1, PCDH12, SDR42E1, TBX10, TMOD1, LGALS4, ARHGEF38, NCF4, PCK1, CYP3A4, GIMAP8, MYRIP, LRRK2, SLA, CD19, PLIN1, SMIM24, HEATR4, UBE2QL1, WDFY4, SLC39A4, ITGA4, SLC30A2, MS4A4A, IRF8, SLC16A2, MYOM1, RETREG1, GCGR, PNPO, CES3, CD3E, ADH4, LCP2, KCNJ10, SHANK3, DEPDC7, SLC23A1, GSTA1, NOTUM, PEX11A, CYP2C9, ASPA, ACSL5, MYL3, SLC2A2, FPR1, SUCNR1, HADH, UPP2, KLHL14, SAMD9L, SGK1, FCMR, SOX18, CRYBG1, NRROS, TFEB, AVPI1, CYP2B6, EBF1, AMACR, CLRN3, SMPD3, MPV17L, S1PR1, BCL6B, HLA-DRB4, MATK, FCGBP, PTPRC, MAN1C1, RORC, PTPRD, TREM2, RNF186, PLD6, TTC36, SELENOP, EVI2B, ANPEP, KCNJ8, CETP, DHRS2, GBA3, TSC22D3, ENPP3, RNASE6, TSPO, SAMD3, CX3CR1, CAT, ACVR1C, G0S2, DNAJC15, PIGR, GLYAT, CPN2, ALDOB, ACSS1, GHR, DPEP2, MEP1B, NUDT16, ADHFE1, TSPAN32, ADGRE1, CNTNAP2, MAOA, CHL1, CYP2C18, S100A1, SIGLEC1, DERL3, SHMT1, CYP2C19, STAB1, CCL3, UGT2B17, BIN2, GPAT2, UGT3A1, HLA-DRA, IFITM1, CHAD, CCL4, ABAT, HLA-DPA1, CPS1, UGT1A9, SIGLEC9, SLC15A3, MME, GPR55, NRXN2, SULF1, NCOR2, LINGO4, FMO3, ALDH6A1

Column: 13287_2025_4696_MOESM5_ESM.xls-Fig3_TFORA-Unnamed_131
Genes (124): POU2F2, KLF15, USF1, SSH2, TBX21, SP140, STAT4, ZBTB34, PPARG, ZNF683, ZNF655, NFATC2, NFKB1, GLIS2, NR1H4, TBX10, IFI16, FOXA3, ZNF705A, HLX, FLI1, EGR2, TF, SPIB, STAT5A, ZBP1, BCL11B, NRF1, CEBPE, RNASE2, VENTX, STAT5B, ZNF276, ZNF385A, IRF2, MBNL1, SPIC, ISX, PCSK6, JUN, SRF, HNF4A, IKZF1, MSC, IRF8, MAFB, CDX1, PPARA, CEBPA, PLXNC1, ZNF438, E2F8, NR4A3, LYL1, NR0B2, HNF1A, STAT6, KLF6, ZNF267, LEF1, KLF13, IRF1, RORC, ZNF467, SEMA4A, ZNF366, PLEK, KLF2, GATA4, BMAL1, PAX5, RORA, ELF1, FOXA2, MAX, IKZF3, SNAI3, NFATC1, MYC, TSC22D3, MLXIPL, BACH1, CREB3L3, ETS2, HLA-DRB3, TCF7, NFE2L2, NR1H3, LHX1, NR3C2, IRF4, NR1I2, ZFP36, GATA5, RUNX3, ETS1, HLA-DQB1, MAF, AKNA, NR2C2, SPI1, SP110, NR5A2, HHEX, TFEC, HIVEP3, BATF, HMGA2, ATOH1, GPR155, IRF9, HNF4G, SCML4, CDX2, MXD1, VDR, RNF166, MTF1, IRF5, CD36, ETV6, NR1I3, PARP12, ZNF831

Column: 13287_2025_4696_MOESM5_ESM.xls-Fig3_GO-Unnamed_97
Genes (8): SLC5A1, BTNL3, NOS2, MALL, SLC36A2, EFHC2, CD244, PRODH
